Source: Rummagene, which extracts columns of genes from supplementary tables. Genes are given as human symbols even where the study used another organism, and not in the table's order.

Genes (1189): HHIP, LDLRAD4, SERPINB9, ADAMTS18, SPTLC2, ARHGAP44, ADRA1A, SUSD4, RHBDF2, VSNL1, ERC2, DRC11, GLI3, PLPP4, SYN2, PLA2G4A, LRCH1, LRP2, COL5A3, GRIK1, CSF1R, STK32B, B4GALNT3, PRR16, GNPTAB, PRUNE2, JPH4, CSPG4, SLC2A13, EDNRB, CD38, MMD2, SYN3, SFXN5, RASGEF1C, ABTB3, APLP1, PDE3B, ZFR2, TIMP3, LPAR6, DOCK6, CNTN2, ABCA1, ALDH1A2, IFI27, EGFR, RERG, NDE1, UACA, CNTN3, ID1, SRGAP1, REEP1, PAPSS2, ADRA1B, GREB1L, SRRM3, TNR, LRP1, MAPK4, ADGRF5, MYL6, ADGRV1, CELF5, NEURL1, NCKAP5, ESAM, SYNDIG1, ZNF385D, RASGRP3, EMP2, CNN3, IRAK3, IQGAP1, ALDH1L1, SV2A, GRIN2A, MEF2A, VCAN, EPAS1, RAB3C, SRRM4, PDE1C, FOSL2, NHSL1, MERTK, GRID2, ERBIN, SDC3, GABRA1, MAN1A1, ZNF146, METRN, PEX5L, HS3ST4, GRB2, SPON1, EEF1A1, KIF26B, PALD1, ITPR2, GRIN3A, ARHGAP25, RAP1GAP2, SOX6, ARL4C, MYH9, IL4R, VAV2, NRIP3, CSMD2, SIPA1L2, SHTN1, DPYSL5, DPP10, RYR1, GALNT2, CLU, PTH2R, TP53TG5, LAMA1, CDH13, CACNG2, DNAH9, GNB4, ADARB1, OLIG1, CCK, CTNNA3, RPL8, MYL12B, CD74, RGS12, ITIH5, IGFBP7, FGD2, SLC1A2, ZFP36L1, GPR37L1, MTUS2, PLEKHG1, FAM153A, MYO1B, PDE3A, MYRF, ITGA2, MLC1, GRIN1, SYT7, COL4A2, FRMD5, ABR, LAMB1, LY6E, CAMK2G, C12orf76, DAAM2, ROBO2, PTPN5, CERCAM, THOC3, FAM107B, CUEDC1, SRGN, CAMKK1, HTR4, NEK10, KIF13B, BDNF, IFITM2, PTPRO, DISC1, TEK, EPN2, SLC35F3, EVA1C, DTNA, CELF4, SHISA9, ANO2, SRCIN1, FMNL3, OLR1, CPE, LIMA1, HIP1R, ERICH3, TTC39C, SYNPR, ASPA, NEDD9, RFTN2, ST8SIA1, ATP1B2, GABRB3, KLHL32, SGPP2, MT3, SDK1, RHOU, GRIK3, C4orf50, LYN, MEGF10, EGFL7, SPARC, ID3, MYOF, NWD2, YES1, GAN, NXPH1, ARHGAP31, GPR176, SKAP2, STOX1, ANTXR1, BACE2, MEGF11, ANKFN1, PDZRN4, KCNC2, KIAA2012, STK33, ARHGAP10, ST8SIA6, NTNG1, ABLIM2, NRP1, LGI1, CYFIP1, KLHL29, RBM47, DSCAM, SVIL, CFAP161, P2RY12, PMP22, CBLN2, TNFRSF1B, YAP1, ABCG2, COBLL1, ST6GAL1, ITPKB, PLCB4, SOX9, GPC6, MAF, SMAP2, RAB3IP, GABBR2, MYO1D, ACSS1, PREX2, RIN3, SLC14A1, BOC, CLMN, RORA, SLC7A8, PLLP, COL26A1, RCSD1, ARHGAP24, TPM1, ANKRD33B, FRMD4A, CNTNAP4, FGF12, TENM3, ATP10B, OGFRL1, TGM2, DENND2B, GPC5, WDR49, ANKRD44, FERMT1, DPYD, AKAP12, FAM110B, NCAN, MAP3K1, GABRD, SLC24A2, CTSB, LUZP2, BST2, FMN1, SLC4A4, PTPRT, OPALIN, SCD, PIEZO2, IFNGR1, NR4A1, COL25A1, SNTA1, LPGAT1, DUSP1, FOLH1, NIPAL2, SHROOM3, CDYL2, EPB41L4B, PDE4B, CPED1, UBASH3B, SLC2A3, DAB2IP, B4GALT6, ANO3, GRIN2D, SEZ6L, LPIN2, ST6GALNAC5, UNC13B, TLE2, SORCS1, IGSF21, NRSN1, PLXDC2, RHBDL3, NDRG1, CD83, PRKAG2, GFAP, KLF12, CDH9, IFI44L, EEF2K, MTSS2, CACNA1C, CCDC3, SEMA4D, MEIS1, PRB2, OSBPL10, ST8SIA5, ADAMTS17, ARHGAP22, IFI6, EMCN, PPP1R14A, GPCPD1, PAG1, COL11A1, RAB31, NPY1R, IFITM3, ENPP2, CALY, MIS18BP1, FA2H, CCDC85A, SRGAP2B, PLSCR1, TSC22D1, VWA5B2, IFI16, OLFM3, AGPAT4, GRM3, GFRA2, WWTR1, PLD1, COLEC12, B3GNT5, KCNMB4, ELAPOR2, RHOJ, PPFIA4, RIPOR2, LSS, NFKBIA, NEBL, ARHGEF10L, PARP14, MT1E, KCNIP2, SLIT3, CNGB1, CAMK2B, ADCYAP1R1, RGS20, CLDND1, LY86, FREM1, EEIG1, AOAH, PLEKHH2, TSPAN9, PHF21B, SCN9A, GNA14, TCF7L1, CIT, BAALC, RPH3A, FGFR1, CNDP1, DOCK8, RNF220, TMEM144, CLDN5, LAMC1, KCNC1, TOX, PLPPR5, FAM124A, C2CD2, YPEL2, MARCKS, KIAA1755, FRMD3, FAM149A, AMZ1, PXK, BNC2, GPR158, RFX4, LMTK1, ABLIM1, CLSTN3, ANGPTL4, RGS5, CARNS1, JPH3, MGAT4A, SLC35F4, TNNT2, ARHGAP29, CACNA1B, CRIM1, PSD2, SH3GL2, OSMR, SFMBT2, TRPS1, COL4A3, ARHGAP15, ABCC4, NPL, PARVB, FRYL, ABHD17B, TMEM132C, PKNOX2, TNS2, GNG4, SUSD6, TGFB2, SGK1, PLD5, ACOT11, AP1B1, DNAH6, SAMSN1, THSD7B, FSTL4, CHSY1, NRN1, SLC35F1, PLXNA4, CDK19, GHR, BCL11B, PTPN14, TFRC, TGFBR1, MAG, ADAM28, DOK5, TRERF1, ST6GAL2, NOVA1, STK4, SLC47A1, FHL2, PCSK2, CTNNA2, POLR2F, APOLD1, TMEM163, USP53, ETV5, TF, WSCD1, HCN1, MAN2A1, BSG, TTYH2, KLF6, MAP7, UNC5C, ARHGAP23, SEMA6A, DCLK2, MSRB3, ABCA8, KCNAB2, SLC4A7, ETV1, NOSTRIN, KLF2, HERPUD1, IL6ST, RBMS3, IPCEF1, KCNN3, STK32A, SLAIN1, LRRC3B, ACSS3, IRAK2, KCNB1, UNC13C, ABCA2, CACNA1A, BCAS1, BRINP3, STON2, CMTM8, GABRG3, ADARB2, ENOSF1, MCL1, PRELID2, RORB, ADGRG1, CYRIB, KLHL1, LDB3, C11orf87, GNAL, CCDC50, PLCE1, PCSK6, SLCO1A2, NTRK2, PPARGC1A, ITGB1, FAXDC2, TBC1D1, ADIRF, CALB1, PFKP, SH3RF3, PLCL2, GLIS1, SLC12A2, TMTC4, NOS1, PITPNC1, CNR1, ACSL1, DZIP1, ARHGEF4, FAM13C, UST, HUNK, SEL1L3, PLCH1, FN1, ARHGAP26, KIF6, SLC25A48, CA2, NGEF, SAMD5, MOB3B, PRKG2, ANK1, PDZRN3, APCDD1, EPHA7, PLXNA2, SORCS3, ANKDD1A, VWC2L, IKZF1, CACNB4, PID1, GLDN, ESYT2, NMNAT2, WASF2, GRK5, TM4SF1, PTPRG, PCMTD2, CALD1, XYLT1, MGLL, GAD2, DACH1, SYBU, CACNA1D, FGD4, PDGFC, ECHDC2, SERPINE2, MSI2, ANKRD55, ALDH7A1, RBMS2, SLC1A1, NELL2, FARP1, SPOCK2, RPS23, PRRX1, CACNA1E, PDE8A, ETS1, ZNF710, FGFR3, ELAVL4, EYA1, F3, CEBPD, DCC, ZMAT4, CNTN5, NHERF2, ADAMTS16, KIAA1671, SORBS1, GAB1, SHC3, GRIP2, SEC14L5, XAF1, DGKG, GRIN2C, SLC8A3, HPSE2, GLUD1, PCDH15, LPIN1, TNC, PLCL1, HES4, C1orf21, TPM4, ASPH, FAM184A, COL4A1, TCERG1L, LIMD1, SYT13, USP6NL, MYRIP, ST18, MAP3K20, CABLES1, WWC1, FOXP2, SNRPN, PLSCR4, A2M, WLS, EPSTI1, GRM1, USP54, UNC5D, ARHGAP1, XKR4, IRAG1, MAP3K9, SDC4, TNS1, PDE10A, ANLN, RPLP1, SRGAP2, ASIC2, NETO2, NKAIN3, SLC15A2, NME9, PODXL2, KCND2, PRKCH, LANCL1, PTPRZ1, PARM1, SGCZ, ERG, CNP, RNF180, NPTX1, HIF3A, SULF2, CACNG3, ADCY8, GLIS3, CORO6, MAL, CHPT1, GNAI2, GSG1L, TFEB, SLC22A15, SCG2, KSR2, MANBA, SLC29A4, DAPK2, RAPGEFL1, CALCRL, MEIS3, LYPD6, CEP112, TLR2, LPAR1, CMYA5, NCK2, FAM107A, ABTB2, SLC8A2, CRIP2, REL, GAD1, ZNF462, PTPRB, SH3GL3, DNAJC6, GPM6A, CRISPLD2, IFI44, CSPG5, SEMA5A, APBB1IP, CGNL1, SEMA3B, ELAVL2, ADAMTS6, PLAAT3, TLE1, NXPE3, TCF7L2, PLEKHG5, NCOA7, SEC14L1, PIP5K1B, UTRN, NR2F1, OLFM1, FKBP5, AMOTL1, CDH10, SLC1A3, ENG, STOM, VWC2, RBMS1, ENTPD1, SLC6A1, TMEM108, LEF1, SDCBP, ELAPOR1, LRRC4C, PRKG1, SLC2A1, TRIM2, VSTM2A, LRRTM3, CRACDL, CACHD1, CDK18, CDH8, BACH1, MYO5B, PDZD2, ACACB, DSEL, SLC7A5, CSGALNACT1, ENTPD3, JAM3, OSBPL3, OLFM2, SYNPO2, SNX30, ALK, SLC2A5, TTLL7, CCP110, KCNG3, CABP1, B4GALT1, SCN1A, LRIG1, CFAP61, ZNF804B, FGF2, RGS1, GALNT15, RAMP1, CPNE8, LRP8, SLC11A1, MBP, KCNQ3, BTNL9, PDGFRB, CD53, EMP1, SHISA6, BCAR3, CNTN4, MX1, ATG4C, CRACD, TNK2, MTCL1, MOBP, SLC7A1, DOCK5, ABCA10, ARAP2, SLC39A10, PDGFRA, LGR5, MOG, TPT1, KCTD12, PPARD, BLNK, RAB40B, PLPP3, TLL1, FAT3, SMOC1, SLC16A9, OPCML, ITGB4, SOX5, PALMD, HTR1E, KCNC4, RTN4RL1, ANO4, CPNE4, ATP13A4, FLT1, VCL, DNAH7, NKX6-2, NFATC2, GJA1, EPHA3, RELL1, KAT2B, UNC13A, KCNH5, RGS6, FUT8, SLC44A1, TSHZ2, RIT2, CDH12, MYO1F, DOCK4, DDAH1, GALNT14, EFNA5, HSPB1, MPZL1, IQSEC3, PRMT8, ABCB1, MDGA2, LNX1, GNAI1, SYNJ2, SKIL, ZNF708, SEMA6D, FLI1, CADPS2, DLGAP3, COL18A1, SPARCL1, RGS7BP, CLYBL, COL6A3, WSCD2, HAPLN2, CHD5, KCNT1, LRRN2, PALLD, TAGLN2, TPD52L1, CNTNAP2, ALDH1A1, RASGEF1A, JUNB, PECAM1, KIAA1549L, NOTCH2, KCNH7, GLRA3, BCL6, LPCAT2, DLGAP2, LRFN2, CDH19, POU6F2, CCND3, SLC25A37, ETV6, ITGA1, VWF, AFAP1, SOCS6, AMER2, SLC44A5, MCC, CA10, NTN1, PRDM16, VSTM2L, UPP2, SLC5A11, LINGO2, KCTD16, EBF1, CHST11, PELI1, IL1RAP, TNS3, MYT1, NAALAD2, GNA13, DENND3, PLCXD3, GPR37, ADGRL2, RIMKLB, C3orf70, NCOA3, ADGRL4, ACTN1, PTPRM, BCL11A, SHANK2, GFRA1, RUNX1, KCNH1, NYAP2, SLC6A17, SLCO1C1, MGAT4C, C10orf90, TACC2, RYR3, RASGRP1, ETS2, TTC39B, CDC14A, TMEM235, TMEM132D, ACSBG1, PARD3B, FSIP1, ERMN, ZFHX3, ADAMTS9, INPP5D, SRGAP2C, PACSIN1, OLIG2, HEG1, TPK1, MPPED1, ZDHHC20, LHFPL2, TNFRSF25, MAML3, VASH1, RIMBP2, FRMD4B, AFAP1L2, KCNJ6, NRG1, APOE, SLC7A2, SUN2, CPLX1, MGST1, DLG1, MYO16, UNC5A, BTG1, KCNK1, C8orf34, RNF175, RFX2, ATP1A2, FSTL5, FGF1, ASPNAT, HS3ST5, EPHB1, PADI2, PLEKHH1, NEUROD2, TACC1, GRAMD1C, HECW1, SHANK1, FGFR2, RBPMS, LRRK2, AHCYL1, RASSF8, TTYH1, LIMS1, MTHFD1L, RNF152, NT5DC1, TRPM3, MEF2C, LRRC1, SLIT1, LAMA4, MPPED2, GRIP1, SERPINE1, ANXA5, NET1, NOL4, RYR2, RPS6, ELOVL7, SAMD3, PHLPP1, DOCK7, CHRM3, BMP2K, NCALD, NAMPT, SVOP, CAMK2A, ADCY1, COLGALT2, TRHDE, CFH, DPYSL3, ENTREP1, ITGA6, SH3TC2, TOX3, FRAS1, ST6GALNAC3, ATP8B4, ADCY2, CXCL14, ILDR2, ADGRA3, ZNF385B, TMSB10, ZNF831, PALM2AKAP2, TMEM63A, PRR5L, VIM, SMPD3, PODXL, CNNM1, LRRK1, LHFPL3, PTPRC, BMP6, ARHGEF26, MAST1, THSD4, SP100, PPM1E, JPH1, TBC1D4, CD86, EYA2, PNMA2, DIP2B, RUNX2, SPP1, PSEN1, IGF1, EPS8, CST3, SVEP1, FLRT3, TGFBR2, GABRA5, SLCO3A1, PIK3R5, AKAP13, ATP8A2, EZR, CACNA1I, CREB5, SEZ6L2, NRCAM, CLSTN2, RGMA, PIK3C2B, TBXAS1, SPOCK3, ZNF536, LAMA2, MKNK1, RELN, SYNE2, KCNB2, B2M, SDC2, FOXN3, MT2A, GSE1, SLC38A11, PSMA1, EFHD1, SLC7A11, AHNAK, SLCO2B1, CHST9, TPPP, THSD7A, PCP4, SLC30A3, BMP7, DOCK2, LHFPL5, EPB41L2, KCNIP1, LYPD6B, QDPR, TMTC2, RNF150, PAMR1, NXN, DAPK1, SH3TC1, ATCAY, ZEB1, LRRN1, MFHAS1, LIPA, SORL1, SLC12A5, FMN2, OSBPL11, PIP4K2A, ITGA8, RAPGEF1, ADIPOR2, ARHGAP42, TMEM165, PTPRR, MMP16, BHLHE41, SPHKAP, PLOD2, RTTN, TBC1D14, NELL1, ZNRF3, PDE7B, CACNG4, GALNTL6, KCNH3, BCAN, LAPTM4A, UGT8, RBFOX3, KCNH8, ATP10A, PHLDB1, VRK2, YBX3, MICAL2, DCN
Column: 41467_2026_73796_MOESM3_ESM.xlsx-S11-Supplementary_Data_11_Cell_type_signature_of_snRNA_and_scRNA_data_from_human_and_mouse_brain_samples

Paper: PMC13392440
